Paper: PMC6307780
Source: Rummagene, which extracts columns of genes from supplementary tables. Genes are given as human symbols even where the study used another organism, and not in the table's order.

Column: pgen.1007817.s013.docx-0-Gene
Caption: We identified 83 homozygous variants, which had not been reported as SNPs in dbSNP137 (**S1 Table**)  Eighty-three homozygous variants from WES.(DOCX)  Click here for additional data file
Genes (52): ANKRD26, AQP12B, ATXN1, BYSL, C10orf71, CACNA1A, CCDC66, CCDC74B, CD48, CDCP2, CPE, CTAGE15, DACH1, DCP1A, DEFB126, DEFB132, EFEMP2, EMX2, FAM90A10, FRG2B, GOLGA6L10, GOLGA8B, GPATCH4, IGFL3, KIF6, LCE4A, MAFA, MEOX2, MEX3D, MUC12, MUC4, NUTM2F, OR13C2, PCDHAC1, PCDHGA3, PDGFRB, POLM, PRR21, PRUNE2, RALY, RPL14, SPATA31C1, SPATA31C2, SPDYE1, SRA1, TMEM184A, TRIM43B, UBXN11, ZNF107, ZNF208, ZNF626, ZNF717
